Gene lists read by software from the paper's tables and supplementary files (Rummagene). Names were converted to human gene symbols, whatever the organism studied; row order is not kept.

Genes (1330): TMPRSS13 ADAM11 ILDR1 CSTA TMEM45A RAB9A H2BC18 SPINK7 SYNRG PLCXD1 PLD3 LGALS8 TDP2 SHE NPTX1 ATP11B OVCH2 PNPLA1 AMZ1 ATP12A TSLP PI15 ATG2A CCSAP P4HTM BKGD EEPD1 CMYA5 PYGM XKRX KIF21A ABHD6 ZSWIM8 RNASE7 TBC1D3E ZDHHC21 SHF NLRP10 KIF1B TBC1D3C STARD5 SH2D3C FAM89A CBX4 RNF39 LGALS7 RIC3 C4B SPRR3 FSTL4 HPGD ANKRD35 CRYBG2 KLK12 KLK6 CRB3 RHOV CALCOCO1 DNAH1 LIPM SACK1E RBBP6 FOSB ATP6V1E2 PLIN5 C20orf204 LYPD6B PID1 BNIPL PIM3 PRRG4 CYB5R5 GRID2IP RHBG PRKCH AKR1C3 THAP8 MED29 ERRFI1 PNPLA5 PPFIBP2 CYP26B1 SERPINB7 DNAH11 NCOA2 DEGS2 DENND2C NOP53 AKAP6 FNIP2 CAMK2D AVPI1 ESRP2 AKR1B10 ARC HSPB8 B4GALNT3 STEAP1B PPP1R13B PSG4 KPRP THEM5 NIBAN1 HPSE ATP2B4 ZNF844 ELOVL1 CTSK SCEL ARHGAP40 ARHGEF26 CHD2 KRT80 OVOL1 TBC1D12 TSGA10 PPARD YPEL2 LY6D TRIB1 FAM219B SDCBP2 KSR1 SP6 FLVCR2 ABHD12 ACAA2 CLCN3 BICDL1 SERPINB4 SOX7 SMPDL3A BRAF GDF7 DUSP2 H2BC5 FGF18 FRMD8 JMJD7 SDR42E1 SIPA1L2 CEMIP ZNF503 PRSS27 NEK5 KIF5A MST1 ENDOU NRBF2 KRT3 POR GABRE IL34 IL36RN DAPK2 ACOX1 FABP5 LSMEM1 PAQR7 ZNF786 EZH1 MAFA FBLL1 AKAP13 ZNF396 SPRR2D MLIP GSDMA HMGCR ALDH1L2 KCNN4 PLXDC2 PSORS1C2 IFRD1 PLEKHA7 NMU KRT78 TTC22 NPW HES7 SEMA4D SYT12 KLK7 TMEM185A SLC25A25 JUNB SAMD10 CFAP92 GLIS1 ATP2C2 ESRP1 PPP1R15A ACTMAP CALML3 MOSPD3 CRY2 PAG1 CLDND1 SEMA4A CDKN2D MKNK2 SPRR4 GSTA4 ACSM3 CPT1C SPINK5 CLCA2 KBTBD3 CLN8 FAM181B SASH1 SHC2 SLC16A7 GLRX DUSP1 ATG14 TSPYL5 LPIN3 SGPP2 IFITM10 KRT6B HID1 IL36G SLC26A9 RWDD2A CDH24 CCDC169 CES4A LMO4 IL1RN RAD51AP2 EREG MID2 KDM2A SCML2 MAP1LC3A AKAP3 CSRNP1 FRAS1 PDZK1IP1 KCNK1 ITGAM GK ABHD5 BLMH MREG TBC1D3F GGT6 FAM47E-STBD1 AKR1C2 NEFL JUND ZNF608 STK40 FRMPD1 CDHR2 NPR2 H1-4 GATA3 SRXN1 KALRN HIC2 PIK3C2B SYTL2 RAB25 ASNS FBXO27 CREBBP MPIG6B RASD1 ZNF624 ABCC1 MTSS1 NDRG4 PNLIPRP3 P2RX7 COXFA4L2 STK38L PLAG1 GADD45B NEU2 ZNF586 TMEM79 DSC1 NRARP TM7SF2 KDM7A TP53AIP1 BAMBI CYP4B1 EGR1 SH3BGRL2 OTUD1 GAS7 DOCK6 ATP1B1 BEX2 TMPRSS11F CAPN14 PRDM1 BSN GDF5 MAFG TRIM29 SCPEP1 NAV3 E2F2 ARHGEF37 KRT77 EPHX3 ARHGAP30 MAPK7 HAL SULF1 CLDN4 NUDT4 SLC66A2 FBXO10 FNIP1 PCSK5 EGLN3 LRATD1 FBXO32 NANOS1 HECTD1 AHR ITPKC AMIGO1 CCDC69 KLK11 HYDIN CSNK2A2 MAB21L3 MAFF RGL1 NAB2 DDI2 NFIL3 KRT1 CLEC18C SLAIN2 HECA UCP3 PAX5 H2BC21 FAM184B THAP2 GPR179 SERTAD1 CATSPERG UBL3 BARX2 LCE1F EPHB6 LIPN ZNF862 MCCC1 ADAP2 ELOVL3 FAM131A ZNF711 PELI1 ABCA12 CGNL1 PCK2 TUT7 HIPK1 USP2 GFPT2 CMKLR2 DDIT4 SORBS2 GRHL3 KIAA1958 VILL MXI1 FOXRED2 TTC39B RFX1 IL16 ABCA13 RAPGEF4 C10orf67 TCHHL1 ERV3-1 ZNF425 PARD6A TET1 ERBB3 APPL2 H2BC8 HMOX1 CTNS DEDD2 OR2A7 MXD1 NLRX1 HSBP1L1 AQP9 H2AC6 TZMP1 EFCAB12 NKAPL ALDH5A1 ADGRL2 SLC6A2 BNIP3L SPRR2G TMEM170B GRAMD1C ARL4D MAPK8IP2 FUT3 ZFP36 GIPR SCNN1G SLC5A1 EPHA4 BDNF ABTB2 DGAT2 MSX2 ASS1 ARMC5 FCGBP ACER1 PIP4P1 RASGEF1B KLHDC7B PLA2G4D CES3 HCAR2 GET4 CEBPB GBA1 EGFL6 ALOX12B ZBTB7C USP38 BCAM SLC16A6 PITX1 RNF208 IL33 FLCN PLA2G4F SPRR2E MARCHF3 BDH1 BTBD9 KIF21B C15orf62 GDA SVIP S100A9 C17orf107 CAMSAP3 ZNF114 OSBPL2 GPLD1 KDM6B CTTNBP2 CTSA FBXW10 CEBPA CDKN1C RHPN1 ZNF800 RND1 FTL ASPG MCMDC2 C4B_2 ULK1 FETUB LMOD3 ASCL2 CYP1B1 ATP7A NPFFR1 MAP2K6 S100A8 UGCG FRMD4B STOX2 PER2 RASEF NEB METRNL TMEM80 IL1R2 AHRR CENPT POU2F3 SBSN PCMTD1 GGCT C1orf210 TIPE3 FGD2 RHOJ ST8SIA1 ELF3 USH1G KLF3 ZNF292 DLX5 S1PR4 RABL2A KRT10 RAD9A C2orf68 GABRQ LCE2B SLC22A3 TRIM62 CLIC3 LIPH ADAT3 CDH16 NKPD1 CDKN2B NREP TBC1D3I MED12L GLB1L2 ASPRV1 ABHD12B CRCT1 MYH14 CLDN16 P2RY1 CMTM8 OLFML2A TMTC1 FAM110B SMOX TET3 KRT37 LRRC37B RGS16 ADAMTS17 GPX2 SSBP2 PHEX PHETA1 ZNF333 KLHL31 TXNRD1 VGF OXSR1 SNAP29 TSLIG3C PCMTD2 ITPRIP ABCC2 NUDT18 SORT1 CREG1 RBM47 PRMT8 ZBED3 AADACL2 CTSH EGR2 H1-0 PHYHIP TNFRSF19 SLC25A45 SLC22A14 CYP4F22 CRABP2 CSGALNACT1 ALDH8A1 YJU2B AQP11 HIP1R PLA2G4E SRRM3 RAB24 TCAF2 GLCCI1 LRGUK ATOSA ATP10B ELL ARID5B SPATA31G1 CREBRF GCNT3 MINDY1 FOXQ1 ZNF334 IL37 WNT10B BCL2L11 ZNF431 SLURP2 HSPB1 PPIF FAM43A TTC39A TRIB3 ARL4A PHLDB3 TEAD3 IRAK2 ATP6V0A1 FRAT2 H2AC8 DNAH3 STC2 CDH26 SERPINB9 RDH13 ITSN2 PTPN21 PDK1 EHF TENT5B LCE3C RAB27B EPHB3 FOSL2 TREX2 KRT23 AKIRIN2 TBX19 CLIP1 GPT2 DNASE1L2 DCN SBK1 DDIT3 STRC SLC6A17 SMPD1 POF1B SLC22A23 MTHFR SERPINB13 SESN2 UBALD2 UPK3BL1 S100A12 SLC4A5 THRB ZSWIM3 CRNN TMED6 PIR LNX1 PNPLA8 EPS8L1 TMEM255A ACP7 SLC35E4 LCE1C FBXO45 RGS5 KANK1 PLIN2 BPIFC PER1 IFFO2 RBM44 ZNF165 VEGFA XKR8 GDPD3 CYP2W1 TBL1X CASZ1 ARRDC4 ZNF16 YPEL3 SLC10A6 PARD6B LCA5 UGT1A7 PLAGL1 NR4A2 QPCT NUAK2 RNF223 APOB BMP2 OTUB2 PGLYRP3 RAET1L XK RPTN TMEM38A NEBL NOD2 VASN LSP1 IMPA2 FGD3 CBARP PPM1E TEC PSAT1 MCOLN1 PPFIA4 FILIP1L C1orf198 SLC19A3 LCE3E RND3 ABLIM1 ZBTB43 FBRS GNAI1 PAPPA RORA LIPK TMEM198 ID4 TOB1 HEY1 DUOX2 FRY SLC18A2 CYP1A1 TIAM1 CYB561D1 JUP BBC3 HOOK1 CXXC5 JMY MYZAP RNF225 LAT OSER1 PP2D1 BCDIN3D HSDL2 PNRC1 EGR3 GRTP1 MAB21L4 H4C8 SPRR1B C11orf71 AKR1C1 ANXA9 CEBPD KRT79 GPR15LG NECTIN1 ZNF91 ISG20 FAM162A MAF VWA2 DUOXA1 KLF4 CASP14 HBP1 SLC46A2 RND2 YOD1 LURAP1L MAL2 PGLYRP4 SACK1B THAP11 NEFH GGH LRRTM2 BACH1 MAML3 GAREM1 NEFM PPT2 PLA2G2F RAB39B RINL FOXD4L3 CELF6 ZBTB40 HSPA6 GARRE1 CWH43 ULK3 GABPB2 DUOX1 DLX2 LYPD5 CACNB4 RUSC2 JUN GTF2IRD1 GHR ARHGEF10L H2BC4 PPFIA3 S100P FIBIN PRSS3 PFKFB3 TRPV3 PPP1R3C EPAS1 CA2 ID2 EXPH5 FAM241A HSFX2 TP73 GAB2 EPG5 IVL EPB41L4B AKTIP CCDC30 AICDA RAB11FIP1 CNTNAP2 IQCH MAP3K8 PTGER3 SULT2B1 KRT4 FANCE KLF2 CHAC1 PPL ERN1 IL1R1 GBP2 ANKRD31 ZC3H10 PAPPA2 ACKR2 IL20RA HSFX1 CLIC2 RXRA C4orf54 ZNF770 SPRR1A EDN2 VSIG10L LYPD3 CFAP70 ARRB1 CYP4F12 FKBPL CCDC13 EIF4EBP3 ATF3 CITED2 PPP1R15B OSBP2 PEG10 BTG1 SLC37A2 ZRANB1 ELF5 ELOVL7 CFAP263 TMEM229B OR2A4 CARD18 GASK1A FCHO2 RPS6KA2 PTPRZ1 PROS1 IDNK CTH BCO2 NINJ2 SDR16C5 TAFA2 TBC1D3G DIO2 SLC39A2 MTMR3 AMDHD1 BLNK IER2 MCUR1 SMPD3 MAP7D2 TMEM253 MORN3 RBBP8NL RDH16 SLC30A1 VLDLR SLC15A1 PLBD1 CARD14 CCDC89 ECM2 SPMAP2 C6orf15 TECTA DNHD1 ZNF704 TNNT3 AZGP1 CAT NPBWR1 ZNF662 COBLL1 TRIM73 LTB4R2 SLC31A1 FCHSD1 TSHZ2 ZNF439 KIAA0513 PSG2 SRY GRB7 PPP2R2B RAB10 ANK3 ALX3 SLC19A2 PALMD TADA2B ABTB3 ARL5A DEFB103A RNF222 FOXO3 SLC27A4 RYBP KLHL24 SYNE1 MFAP3L NBEAL2 CPM SLCO4A1 AMY2B DMKN NUDT7 SDR9C7 WFDC5 PDZD2 CHI3L2 CNKSR3 TMT1A UNC5B NPIPB6 HK2 SZT2 PXK BICDL2 PNPLA2 LCE1B ZSCAN16 MME STARD8 SLC2A13 CAPNS2 NR4A1 GCNT4 IRX5 TMEM86A CPEB3 SCAMP5 KRTDAP BRME1 TESK2 WDR83 SIRT1 MYO5B SOX2 RNF227 CBS ELL2 ATG9B H2AJ TUBE1 FAXDC2 FLG KRABD2 DOCK3 ZMIZ1 BATF2 LMTK3 LRRC61 IL22RA1 TOM1 SEPTIN3 RNF11 CFAP184 KATNAL2 DUSP8 ARG2 CSF2RB BICRA PI3 TLE3 TCP11L2 NCCRP1 GPR75 NUTM2B ADM CALML5 CHP2 ACSBG1 NWD2 EVPLL TRPV1 PCSK6 OCLN CNFN TMPRSS11D ALDH3B2 RASL11A SLC45A4 ALOXE3 HOPX FOS CPEB4 GPNMB NAP1L5 IRAG1 BAG1 TMEM184A ACADVL CD55 SPRY1 FAM151B PLEKHG1 EEF1A2 RCC2 DNAJA4 CLDN1 KLK14 FOXN1 S100A7 FRAT1 CLCN5 GCLC RHBDL2 MLLT11 RAET1E SYBU ARAP2 NUPR1 FGFR4 PHAF1 RARRES1 FOXO3B LY6G6C MPZL3 KLK9 SLC6A9 RAET1G IL33R ETS2 FLG2 CIDEB FBXW10B SCNN1A GRK2 DCUN1D3 AP3B2 ATP6V1B2 ANKRD46 ELMOD1 SCYL3 ARL5B MAFB PHGDH ETFDH EEIG1 CXCL8 DENND1C LCE3D SMIM5 TET2 CKB GLTP RASSF9 ABCG1 MANSC1 ULBP1 SOWAHC WHR1 MYO15B MUC15 SPRR2A HCAR3 ADAM23 ZNF546 KLF5 INS-IGF2 CST6 ATP6V1C2 STEAP4 NIPAL4 HIF1A AMMECR1 SH2B2 SLC28A3 DLX3 NOTCH2NLC LCE2D ZNF578 DBP LMTK2 ZFP37 KCTD11 EFCAB5 WDR31 ADM2 ZNF350 TUG1 NECTIN4 KAT2B SCNN1B YPEL5 SYNPO2 SPRR2B LAMB4 C7orf57 MOAP1 ABHD16B SERPINB3 ABCG4 HDAC5 AQP3 GJB2 KRT6C NR4A3 KCNH5 ESYT3 IGF2 DAPK1 NPAS1 TRIM17 PMFBP1 B3GALT4 VAV3 IGSF9B WSB1 SCNN1D UPP1 FOXO4 ATP6V0E2 GEM REEP1 EPPK1 ZNF408 ABHD17C RGMA TGM5 CERS4 RTL9 CYSRT1 RAPGEFL1 CHIC2 SPTSSB KAZALD1 CLIC5 GOLGA8H CPTP BCL6 PPM1D GCOM1 AOC2 FOXC1 L3MBTL4 CAMK1D DUSP28 IRX3 GOLGA6C PLA2G4B CASP1 KRT2 NFATC2 ARG1 SMIM11 TSSK3 KLK13 MAP1LC3B GJB6 SMIM14 N4BP3 P2RY11 TBL1Y LGALS7B SLC7A8 SLC10A5 PIM1 ZNF681 KLHDC8B CDSN GADD45G BORCS6 SCX IGFBP3 IRS1 RANBP9 RAB38 RMND5B ANKRD22 CGN KRT16 TMEM125 EFNA5 TPPP CHRNA7 PODNL1 DSG1 TYRO3 DLX6 IRS2 SPDYA SERPINB2 ACAP2 SPTBN2 NFE2 PSAPL1 ATMIN PLEKHG4 ARHGAP32 RHOB KLRG2 ITIH4 FHDC1 PLAC8 CTSD LRRC24 ZNF750 C5AR2 SH3BGR SPNS2 FA2H SLPI CXCL14 TPRG1 MUC20 MPP7 CD68 PLB1 TXNIP AARS1 SIRT7 IL6R AGR2 KLHL18 LRRN4CL TGM1 EVPL BRD1 SPATA6L MEIS1 CERS3 IGSF22 NOTCH3 GJA3 HBEGF EAF1 MAPK13 LRRC20 ADGRA2 KCNK7 HRNR TCHH KCNC3 PRR9 HINT3 CCDC120 SPTLC3 KDM3A TMPRSS4 POU3F1 GSE1 ZBTB7A TBC1D3D ELOVL4 TBC1D3K ADGRG1 TUBA3E GRHL1 MAP1LC3B2 ZSWIM4 SLC22A13 RRAD STRN EXOC6 CCDC121 CRYAB SULT1E1 GULP1 ARMCX1 PRSS8 CYFIP2 RDH12 TENT5A SLC6A14 FAM25A DEFB1 RLIG1 GPAT3 NAV2 HSD17B2 MAP2 ZBTB16 GDF15 CD36 MYPN BMF CLDN15 TMEM45B ARRDC3 SLC7A11 SACK1C NDRG2 GAN LGALSL OASL SNX21 ANO8 HMCN2 C1orf116 BBOX1 LMO7 NTN5
Column: pbio.3001378.s005.xlsx-UP-Gene_Symbol
Caption: enriched in genes involved in ECM organization and hemidesmosome assembly (Fig 2A and 2B, **S1 Table**)  RNA-seq of HNRNPL knockdown primary human keratinocytes.Primary human keratinocytes were grown in proliferation conditions and knocked down for control (CTLi) or HNRNPL (HNRNPLi). Gene lists for significantly up-regulated or down-regulated genes were created using p-value < 0.05 and ≥2-fold change. HNRNPL, heterogeneous nuclear ribonucleoprotein L; RNA-seq, RNA sequencing.(XLSX)  Click here for additional data file

Genes (1350): KIAA1586 RTN4R PPM1K NLGN2 FGF5 ANXA5 PRC1 LSS CNTNAP1 MSMO1 S100A10 PI4K2B PCBD1 GALNT2 ASAP2 CNN3 ZNF239 C2CD2 TNC SRPX ITGB6 PIK3CD FBN2 MISP C1orf216 INPP5F NOX5 HACD1 KRT34 ZNF69 EXT1 TRABD2B FCRLA SLIT2 GMFB COL1A2 NANS PDE4DIP SNX24 MVD MAGED2 LTBP1 PPP1R14A TBCD ERO1A PLSCR1 NUP35 EIF2AK2 ST8SIA2 SYDE1 CDC14C SERPINB6 UTP14C RTL8C BNC1 SP100 LAMB1 PLCB4 HMGB3 FERMT2 GP1BB MTMR9 MMP19 SH3TC1 LAMB3 CUL7 B4GALT2 SEPTIN6 PTHLH PDCD1LG2 POMT2 ACAD11 JPH2 FERMT1 KIAA1549L NCS1 TGM2 SEMA3A MGST3 TRIM21 APOBEC3B SMS DNASE1L1 FHOD1 DYNLT1 MFAP2 CDCA7L PLOD2 GNB4 NME4 P2RY2 CMTM4 MICAL1 SLMAP MYOF RNF128 CACNG4 CETN3 MELTF BHLHE41 S1PR1 LPAR1 TNFRSF12A BMP1 IKBIP TCTN2 SFXN3 LRRC45 ARHGAP25 MARVELD1 SACK1D ST6GAL1 IL27RA C12orf75 G0S2 CD47 ANTXR2 NCAPG2 PLAU KRT7 TMEM65 SAA1 DOK3 PLAT PODXL FBXO2 ETV5 CAPG SPRY2 IFIT5 APOE TEAD2 CMPK2 MYH9 ZNF469 CPNE2 UBXN11 TMEM132B TAGLN2 WNT5B NEGR1 TXNDC5 TEX2 TMEM92 DUSP4 RECQL TUSC3 IFITM3 VIM QSER1 ENTR1 DDHD2 KLHL23 VDR MSRB3 TPM1 TTYH3 ESYT1 ANGPTL4 CAPN2 PTPRG DIAPH3 SETBP1 SCUBE2 CREB3 RGS14 ZBTB10 CDK16 PDE4A NKX1-2 INHBA MYO1D ECM1 VAMP3 FAM78A TENM4 CUEDC1 PPP1R3G PLEC MSH6 CD82 LRRC8C TMEM53 ELOVL5 CBR3 HSD17B7 EPB41L2 BMPR2 DYNLT2B EPHB2 SLC1A3 DPYSL2 HLA-C PMP22 PHTF1 XRN2 IKBKE CREBL2 IL32 IFI6 EPSTI1 PRR15 DERL3 DIO1 KDELR1 FERRY3 IFITM1 FSD1L PLAAT3 TSKU PSIP1 TGFB2 SH2D2A HAS2 REPS2 TRPC1 AP2B1 FNDC10 SCLT1 RAB36 RBMS3 SHISA5 ARSD MCAM UCN2 CD1D SLC39A8 LGALS9B NUCKS1 SAMD9L IL40 PTGES3 ACOT9 ANLN MT2A RGS10 C1orf74 LYL1 C1QTNF1 MAP1S RBPMS FBXL4 ZFP36L2 CAPNS1 ITGB4 RASA3 HOMER3 DHX58 ANXA8 ISY1-RAB43 CASP7 NT5DC1 DDX60L DKK1 COL6A1 ADTRP ITGA6 FAAH GPRC5C EPB41L5 ADAM19 SUSD5 PEX5L CSRP1 COLGALT1 PTPRB SLC43A2 ITPRIPL2 TUBB6 MGAT5B LRRC49 MBOAT7 DEPDC1 MRC2 TFPI2 MIMS2 COL8A1 PML USP18 SPC25 ADAMTS7 NUDT15 HPRT1 SLC26A4 S1PR3 PARP9 GPC6 IER3 ARHGAP11A-SCG5 CCDC80 FTSJ1 ACO1 TARBP1 MICB SDK2 RGL2 OPTN CCDC18 SLIT3 SLC39A11 IFI35 EID1 MIGA1 JAK1 ZDHHC2 SPARC RGS19 RIPOR1 PARP4 PCYOX1 PDIA4 SUCLG2 CIP2A RTKN LTBP2 PKIB OAS3 P3H1 NME7 ASPH TUBB3 FBXO15 KRT15 B4GAT1 BNC2 SPOCD1 ETHE1 LIF ARPC1B ANXA11 ARHGAP18 MARCHF4 PGM3 UBASH3B PRXL2C HHAT CDH2 BPGM IFT57 TP53I11 RAB11FIP2 IFIH1 LOXL1 PEAR1 UAP1L1 EFEMP2 ABLIM3 ESPN RRM2 ITGA3 LOC728392 TRIP13 PRKAR1B TWSG1 PMEPA1 TLL1 TNFRSF10C ENTREP3 ALDH7A1 VEGFC DCTN1 SMYD3 WNT3 NRCAM SLC25A24 MACIR PARVA AK3 PSMD2 TMEM200B RFLNB ITGB5 LGALS9C DESI1 HMGCS1 RUNX1 CAVIN3 SNX12 SPRY4 ACAT2 CHRNB1 MTHFD1 CORO6 SYNJ2BP NT5E ANXA8L1 SP110 UBA7 PSAP CLSTN1 SEPTIN2 MMP10 CMBL CARD11 SPTLC1 ERAP2 EVI5 YES1 CARS2 SDCBP TSPAN3 RIPK3 FKBP1B IL15 MARCKSL1 PXMP4 ZNF347 SHROOM1 PAM GPC4 MYOM3 ZNF318 FGF1 SPRED1 LRRN4 CDK14 WNT9A ADAMTS15 PARP10 CDYL2 ARSK PYGB DUSP6 ZDHHC14 ARF4 RCBTB1 DOCK7 ATP13A2 LAMC2 FZD5 GALM SACK1A GLUD1 RAB23 CTNNB1 DLC1 BCAR3 CCNJL GEN1 ITGA2 CEACAM1 HSD11B1 RHOBTB1 CCND1 LIPA FNDC4 SNX10 MOCS1 TMEM263 MPV17L2 ZFTA PAQR4 RHBDL1 DDX60 SH3BGRL SLC37A1 DOCK4 ALOX15B BUB1 MTFP1 SULF2 GLCE MYADM KIF23 RAB11FIP3 RNF180 ADAM8 DYM CYB5R3 CDK18 FEZ2 HNRNPL ANXA2 ALDH1B1 FOXC2 FADS2 CCDC24 CSMD2 ARHGAP31 HOXC12 SHROOM4 CDCA3 SANBR MFGE8 LIN7C CIBAR1 CDK5R1 EFNB3 INSR PDE2A SH3TC2 HDAC9 CAP1 THBS1 BLVRA SMURF2 SERPINB1 KBTBD6 OAS2 PRR5L TOMM34 HSP90B1 SERPINE2 NME1-NME2 SDK1 NOL4L SRD5A1 NUDT8 BICC1 CALD1 TMEM204 ALDH1A3 SLC35A5 SOCS2 SSX2IP OAT LCAT PKN3 ZNF512 FAM120A CDHR1 FMR1 SPMIP5 MTHFS TAGLN PBK ADM5 NCEH1 ERVMER34-1 L3MBTL3 RASA1 TNS4 PTMS NFATC4 PTTG1IP DAB2 SHANK3 C11orf52 STARD4 LHX5 CSNK1G3 PTAFR EIF4E3 TWF1 FOSL1 FANCM PSEN2 SLC9D1 ACTB GDF1 AKAP12 PDIA6 VAV2 TPM4 NTM PHF19 AEBP1 FBN1 CASP8 CACNB3 SLITRK6 ANO6 COL5A1 NID2 MX2 FHOD3 ENTPD6 VSIG10 MXRA5 FAM3C PPP3CA NXPE3 RDX MMP14 SPHK1 ERO1B KIF24 NPY4R2 MXRA7 ITGA5 NEURL1B LGALS3BP SLC38A12 INSYN2B IFI27 IL1A XAF1 TTL KATNAL1 TBCK SGCB RALA AFAP1L2 CHST3 METAP1D BIRC5 CTXN1 HSF2BP NPNT FAM114A1 ANPEP RNF213 SERPINE1 FABP3 IGFL1 C2CD4C SEMA3C FUOM GOLGA7B ARPC1A GALNT14 FOXL2 SCN4B FNDC3A NETO1 KNL1 DYSF TLDC2 IFT25 ULK2 BOK CAV1 MALL GPR68 LGALS1 SLC27A6 MMP2 SEMA4F SUN2 PARVB CTSZ LIX1L SLC2A12 TMOD2 CCND3 BST1 STAMBP DTX3L FSTL1 CCDC8 DAG1 TP53I3 CPS1 EMP3 KCNH1 GLB1L ACTN1 PDGFC SERF1A BCAR1 CELSR1 AVEN CCBE1 DLGAP5 ABCC10 ITSN1 TTC21B VCL PNMA2 RTL8A CD164L2 GALNT3 GINS2 FJX1 THAP6 DSCAM ZBTB41 CCNB2 HSPA5 PLOD1 IL7R CLMP TXNRD3 BRIP1 ATP11C CSF2 CMTM7 KRT19 MAN2A1 FSTL3 CD86 SMARCA1 S100A13 DNAH5 NEK1 NLRC5 CNKSR2 FLNB MGAT2 PXDN DDR1 SNTA1 UROS HLA-G ENG GDPD5 PDIA3 DYRK3 TSLIG3A POLQ ITPR3 PTPRK CHST8 CORO1A WDR54 CDH10 ANO1 SYNC SAMD14 SLC38A4 STAT1 UHRF1 INF2 ARHGEF40 GABBR1 ROR1 IFNAR2 SLC12A4 HOXC4 GBGT1 PRDX3 TPCN2 PCDHGB5 CERS2 MCOLN3 TMEM8B ELAPOR1 ILK FN1 PCNX1 MYORG ZBTB42 SLC39A13 TMEM181 HYI EHD2 THBS2 MLPH PLP2 CRLF1 DYNC1LI2 PKP2 MSANTD3-TMEFF1 CEP83 PDPN DRAM1 CDKN3 PIP4P2 RAB17 IL18R1 WDR76 ACSL4 PLCB3 CALM2 LIMA1 POGLUT3 SH2B3 GOLM2 MPHOSPH9 MMP9 HES2 RIGI BIRC3 WNK4 CHST14 MT1G PEX5 TNFSF12 VOPP1 DNAJC10 PHACTR3 KRT18 SIX4 YWHAH ACOT7 MTMR10 FZD10 MYO1C AKT3 CRYZL2P-SEC16B TGFBR2 CALU MTFR1 REXO5 PAK3 CAV2 PIMREG NHLRC3 CEP89 PKM IFI44 CYP27C1 NFIC PHF11 RAB12 EVA1A SERPINH1 JPT2 HLA-F KCNJ15 MEGF6 ETS1 RELL1 ELOVL6 NEXN KLHL5 NF2 TSPAN4 ADIRF SLC2A6 ECT2 ANK1 LMCD1 NRBP2 RBMS2 PFKFB4 GLT8D2 SERPINF1 IL13RA1 SLC4A3 IMPDH1 ISG15 IDH1 PLLP NUDCD1 MATN3 CTNNAL1 GAS6 SMOC1 DNAJC13 A1BG VWA5A GSN SLC46A3 FLNC NAV1 POU2F2 AMOT ACOT4 PCDHB10 ITGAV ARL4C GNG12 AIDA ITGB3 TCF3 MTCL2 USP46 TRIM47 GPR155 KRT8 KIF3C CD109 B3GNT3 SLC24A5 VCAN DSG2 KLHL34 APLP2 UCHL3 MICA SLC16A3 TACC1 DHRSX POMGNT1 ARV1 DKK3 COL4A1 GJA5 PGM2L1 TIAM2 SACS GINM1 CACNB1 CLSTN2 THY1 DPY19L1 TTC38 C6orf163 L1TD1 UROD RET DNAJC6 SERF1B PRRG1 MX1 CCM2 NOG CLOCK KRT31 SMAD6 CDH13 HEPHL1 CDKL2 ANXA6 ERAP1 TGFB1 KIAA0040 FXYD5 PSTPIP2 FNDC3B B4GALT6 THOP1 TRPM2 LPCAT1 CDH18 TAP1 CDC14A SERTAD4 ACSL1 FAXC ARHGAP21 KRT81 EOGT ELFN2 CRACR2B LAMA3 ANO4 DCHS1 RAB43 SDF2L1 CHRNA5 CNN1 ADGRE5 MFAP5 FLOT2 BTBD1 CD151 PCDH7 PROX1 SAMD4A P4HA3 PLAC1 GPRC5A ZNF775 TMTC3 ATP9A TFCP2L1 GNG10 LMX1B HLA-B C1GALT1 WNT7A CDH11 PDGFB OSBPL5 XTBD1 ORAI3 TMED7 HERC6 GPRC5B TMEM97 PGPEP1 GLI2 CPAP UGGT1 PADI3 GPR161 SPMIP4 RFLNA ITGB1 GLUD2 RABAC1 RAB42 SYNM NMNAT2 SPATA20 CBX3 CALR MYBL1 DENND2B FMNL3 SMARCD3 SCFD2 MAP6 ERLIN1 PBLD TSPAN15 STK32B PLEKHO1 AXL SLC12A7 SH2D5 RASGRP3 COL22A1 TINAGL1 MAN2B2 COL17A1 KRTAP2-3 PRKCQ PPM1J TESK1 FZD2 UPK1B F2R SFR1 KIF4B LRP8 AMIGO2 LCN2 MFNG UCP2 ARHGAP10 NIPSNAP2 RAPGEF3 KANK4 DOCK5 KIF3B RRAS CCDC74B PCDHB5 LAPTM4A TGFBI SLC44A3 KRT13 DBN1 TCEAL3 PTGFRN PPIL4 TMEM132A ARL6IP5 KCNIP3 IL6ST SLC22A5 RAC2 C3orf52 ATP2C1 TUBB SERPING1 MANBAL TAF9B LIMD2 SLC39A10 QRICH2 IQGAP3 FLI1 ADAMTS1 CD99 HSH2D SLC67A1 DCTPP1 RIMS2 EPM2A ADAMTS9 LMF2 PALM2AKAP2 INPP5A ZFP57 CITED4 CYGB MUC1 HSBP1 SNX7 CYYR1 RNPEPL1 STX2 MFSD2A CD59 ADAM9 GUF1 SLC37A4 RCN1 NUF2 STX1A CD276 MAP4K4 ADAMTS6 SLFN11 NPTN BACE2 HSPG2 FAABTP BAG2 LARGE2 AGRN SEPTIN11 HELLS SNX4 OPHN1 SHC1 CERCAM CYP2U1 LIPG CPNE7 FRS2 ARL3 SLC33A2 TUBA1A COL4A2 ABHD15 MAGED1 FEZ1 MYL12A NACAD ALG10 FDFT1 RRBP1 OCRL LANCL1 HS3ST2 FAM177A1 LIG1 FAM20C CYP51A1 PDZD11 PRICKLE4 AFAP1L1 CNN2 SESTD1 UBE2Q2 CNTNAP3 TGIF2 CEP55 MACF1 FHL1 IFIT3 PLD5 FBXL6 MMP24OS PGGHG KCNMB4 GPR143 LRRC3 MT1X FAP TRIM22 NPTXR P4HA2 LY6E CYP27B1 NRP1 ATL3 CENPK OGFOD3 SORBS3 TMEM231 SHROOM3 MSN GLIPR1 SDC3 FHL3 XYLT1 LOXL2 CCDC92 CRELD1 KCNMA1 ABR MEGF8 SLC35B4 FKBP14 S100A3 TUBA1B DCBLD2 NSD2 LIFR TRIM14 SMYD2 MECOM SAMHD1 TNFAIP1 PARP14 STEAP3 ANOS1 RHOC FOXM1 IVNS1ABP POLI MT1E SLC23A2 MBOAT1 PGAP6 TTLL7 CXCL5 GPRIN1 SUGCT PARK7 CCNYL1 CHSY3 DAZAP1 TMCO4 MVP COL12A1 RASSF8 AJAP1 IQCE HTR1D RHOBTB3 MPDZ ANXA3 SYNE3 LRRC4 IFIT2 IGFBP7 C18orf54 BFAR PLPPR5 ATOSB GALNT11 NT5DC3 MACC1 PCBP4 TMEM255B ECE1 CENPI IL1B BCAP29 VSIR FDPS SCD HMGA2 HTRA1 ARSB L1CAM IFITM2 RPL22L1 BOC IFIT1 KDELR2 ST3GAL4 IL11 PCYT2 TBC1D1 CAMK2N1 ANTXR1 PLEKHF1 ZBED2 MAST1 CMC4 TMC6 RBM3 SYNPO LARGE1 IRF1 DIXDC1 TNFRSF6B KLF12 KCNQ5 KDELR3 TNS1 RBP1 ACBD6 TARS3 COL9A2 KCTD3 CNTLN PHLDB1 DPYD CFL2 WDPCP ZNF827 TNFRSF1A KIF6 CSPG4 TENM3 PTDSS2 ZNF664-RFLNA DCUN1D4 KCTD12 EPOP PLEKHH2 EFEMP1 RPE RPEL1 DNAJB4 LHFPL6 CHMP3 MAMDC2 FUT8 CCDC82 ETV4 KCNS2 NHERF2 CGB8 DCAF5 POLE2 ZNF689 LAYN NMI SCD5 FCMR SSR3 ST3GAL1 TGFB1I1 NUDT4B NEDD4L AFAP1 PKN2 TMEM98 KLC2 PDLIM7 WWTR1 MST1R PPP1R18 LAMB2 MYL9 SLC45A3 ATP8A2 BIN1 FARP1 SLC35F3 DTL SLC8A1 FOXL1 PARP12 REEP2 HEG1 SEC23A BID PCDHGB3 CIMAP3 C3 WSB2 PHKB PSMB5 BMP6 PRKAB1 A4GALT SLC12A9 TSPAN1 PLEK2 C16orf86 RAB3B RAB34 FAM111B QPRT S100A11 FOXD1 PLAAT4 EBP ACTR1A C3orf18 SIRPB2 DCAF6 VAMP5 HOXC8 ACER3 TLE2 LPCAT2 LAMC1 RAI14 GNL3L SNAI2 THSD4 ADGRA3 COL13A1 GJC1 TDRD7 GRAMD1A PLOD3 CCDC88A
Column: pbio.3001378.s005.xlsx-DOWN-Gene_Symbol

Genes (490): SS18 WNT7A ZNF276 SERPINB5 CDC16 SLC7A5 LRP5 SLC9A1 SLMAP CIDEA KLF16 CSNK1D SDC3 RPL10A PSMA6 SFPQ COL17A1 TUBGCP6 IGF2BP2 MN1 PDGFA URI1 LTBR AJUBA MFNG FAN1 GPC1 SHFL RYK CYB5R1 KCNH3 UBE2K COPS8 EMP1 SACS ATP2A2 COPZ1 PXDN CRLS1 GNAQ PHACTR3 IMPDH2 NUCKS1 CENPF F3 FAT2 CRK SYNE2 NCOR2 TKT ARF5 H3-3B SH3PXD2A HMGA2 ST3GAL2 ABCB10 PHC3 SGK1 MCFD2 DMWD SIGIRR MTSS2 SRF TMEM127 CDC42EP1 TBC1D2 SYT2 XRCC5 LRCH4 UBR1 ANXA2 CTSZ GRHPR KIF23 SCD USP47 TMCC3 NTM MNMIP1 MICAL1 HMGCS1 RASA3 RILPL1 MYO15A RALA INSYN2A TTYH1 CSNK1E ZNF267 TLE5 S100A11 CLMB EGFR RAD23A CARD10 SLC35B1 ADISSP LAMA3 CAV2 THBS2 NOC4L SPEG FBLIM1 MPHOSPH10 STT3B PTPRS CDH1 NFIX SP3 PPP1R12C STK25 SLC38A2 USP44 MKNK2 TSC22D2 FHOD1 ASAP2 NR1I2 WDR62 RASAL2 DIDO1 RPS5 MYO16 PA2G4 ALDH1A3 PITPNA CMTM7 KLF6 KLF7 TRAF3IP3 CDKN1A WEE1 HNRNPUL1 COL22A1 TPM1 ETS2 ARHGEF16 RPS6 TRAF2 PRR7 DIXDC1 DOCK5 MYH9 TFAP2A CRYBA1 TSPO SOWAHC RPS19 HPCAL1 ZFP90 EFNB2 GLS TPPP SUN2 MMACHC SF1 DUSP7 FGFR3 STK24 AHNAK2 PLK1 RNF34 PACS1 GSS SLC39A10 RBM39 SH3BP2 CUL9 CHST15 DIAPH1 SLC7A1 EPHA2 RIN1 VAPB CCND1 MYO10 LARP1B DNAJB14 MED15 PTMS C19orf12 LAMC2 SPRED3 ARFGAP3 PTP4A1 HSPA8 FOSL1 BOK KRT14 C1orf116 ZBTB38 RPS6KA4 RCE1 TFCP2L1 CD9 PDGFB UPP1 DST SPRYD3 STRN4 SET STK11 CKS2 PARP12 CES2 CIC BCAS4 TANC1 TSR1 ESRRA EXD3 FBXO22 LIMD2 MYBBP1A ENOSF1 RACGAP1 PCDH7 ITGB4 DGKH RNH1 FOXK1 PTPN9 YWHAB RHOA WNT7B UGCG RPL19 CCDC85C IRF6 RFC3 TMC6 ERCC2 LAD1 SPRED2 ARHGDIA ETV4 ADCY3 DAP3 SH2B3 ARHGAP18 PRR5L THRAP3 ALS2CL SSBP4 MRPL15 ARTN MSMO1 AXL GLS2 CRELD2 MMP14 PSTPIP1 GDF11 THBS1 PITRM1 SLIRP PICALM GAS6 FSCN1 ITGA3 MACROD2 FCRLB NEK6 CBFB C2CD2 KIAA1217 FST SLBP MFSD2A DOK7 MATR3 HSPD1 DCUN1D5 BCAR3 HCN2 SCARA3 SDC1 JPH2 PLK2 SCRIB PALLD NT5E CSF1R SH3TC1 DAPK3 CALD1 SEC24C AREG USP1 CREB1 IL1A OAS2 GTF2I PTPN3 BAZ2A KLF13 SRPK1 MAP3K14 CARHSP1 ARPC1B RHOBTB2 PANX1 TUBA1C ARL4C TMEM40 TCF3 TRIO TRAF7 HEG1 RPS14 COL7A1 RCC1 GALNT3 HMGB1 CRYL1 TRNP1 BAIAP2 RICTOR PTK2 SLC35F3 KLC1 BZW1 ZBTB17 MFAP5 LAMB3 ARHGAP8 TICAM1 TPM4 LTBP4 TNFRSF21 SMOC1 FASN CTNNBIP1 DUSP6 CCN4 MRPS6 SPTBN1 S100A10 THRA ANAPC7 IFNGR2 MAFK SRP68 MYOF GLOD4 ZNF436 CAPN12 VDAC1 KRCC1 KRT8 CEP192 SNRPC BIRC6 RPL32 NR1D1 LETM1 HIPK2 PLXNA1 DDX5 NUFIP2 NPM1 RPAIN NIPAL1 BNC1 DYNLT2B MIDN PLAU VEGFA ACTN1 PGF DUT INTS6 TTLL4 SUMO3 ZFP36L1 PRRC2B MICAL2 RPS9 ARHGAP23 APPBP2 MBD1 BIRC2 GNB1 MICAL3 RPS6KA2 MTHFD1L PTCH1 ZDHHC7 USP43 TSKU PANK4 SLC25A37 PCBP4 CREB5 HS3ST1 PKN3 NAA20 DAB2IP INPP4B SLC2A9 PHLDA1 VEZF1 ARPC1A UBP1 TNFRSF1A UBAP2 TIPE1 MDFI XPO1 RUNX1 DGKA RPS29 RARA FGFR1 FHL3 PRNP DPP9 INHBA VDAC3 RAD23B AGRN ATAD3A LMNB2 NRG1 FURIN SPTLC3 DDX6 FRMD4B PWWP2B ASAP1 PSMB2 SPARC PRDM2 VEGFC RAVER1 DRG1 PTHLH CKAP2L FN1 SLC2A6 SLC25A28 CCND3 TRAF3IP2 RCOR1 RSU1 PKP3 SEC61B PISD ARHGEF3 SLC38A1 BCAT2 TMEM63B DCTD DVL1 TNS4 SURF2 CAV1 NUAK1 ZBTB24 ZBTB7A ELL TNFRSF10D PLEKHG3 ZFHX3 ARHGEF2 HSPA5 DMPK SLC2A7 RARS1 NME2 HNRNPC ODF2 RIN2 ASB1 DLC1 GOT2 MFAP2 ORAI3 CDH13 TUBB6 GAS2L1 SYDE1 SLC5A10 FLNB PLD5 MYC VAV2 FHL2 APBB2 LGALS3BP
Column: pbio.3001378.s008.xlsx-Sheet1-Supplementary_Table_4_HNRNPL_bound_genes_that_lost_RNA_polymerase_II_peaks_upon_HNRNPL_knockdown; pbio.3001378.s009.xlsx-Figure_4D-Figure_4D
Caption: (495/2,332) of HNRNPL bound genes lost Pol II peaks upon HNRNPL knockdown (Fig 4D, **S4 Table**)  HNRNPL-bound genes that lost RNA Pol II peaks upon HNRNPL knockdown.List of the 495 genes bound by HNRNPL that lost RNA Pol II peaks upon HNRNPL depletion. HNRNPL, heterogeneous nuclear ribonucleoprotein L; Pol II, polymerase II.(XLSX)  Click here for additional data file

Paper: PMC8452081 (part 1 of 3)
